Paper: PMC11680926
Source: Rummagene, which extracts columns of genes from supplementary tables. Genes are given as human symbols even where the study used another organism, and not in the table's order.

Column: 41598_2024_Article_80851.nxml-Table_2-Gene
Genes (5): BICD2, C9orf72, GLT8D1, TARDBP, TBK1
